Paper: PMC12222150
Source: Rummagene, which extracts columns of genes from supplementary tables. Genes are given as human symbols even where the study used another organism, and not in the table's order.

Column: Table1.XLSX-Sheet1-Supplementary_Table_1_The_list_of_the_183_immune_evasion_related_genes
Genes (180): RBM15, MED23, PIGS, PSMB8, KAT6A, WDR7, STOML2, UFL1, EIF3H, IST1, PIGU, EMC6, DNTTIP1, DPH5, TRPM7, PPP2R3C, ATG12, TAB1, MEN1, BRPF1, IRF9, CUL3, DCP1A, RGP1, SUSD6, DNAJC13, B2M, PDSS2, KMT2A, ARF6, MOGS, MED16, LIPT2, OTUD5, DICER1, TAP2, NUP188, ADAR, SMG7, INO80, ATG7, NPLOC4, SPCS1, STAT2, WDR83, JAK1, UBE2N, CEP55, NCBP1, JAK2, SLC25A32, MED24, VPS29, SOCS1, RCE1, HEXIM1, NDUFAF6, KLF16, DOT1L, TNFRSF1A, NECTIN1, HIRA, AHSA1, CHIC2, ZCCHC14, VPS4B, HCFC2, TMEM127, UBE2G2, FADD, TNFRSF1B, ATG3, PPP1CA, ATG5, CAD, BCL2L1, FAS, ATG10, ANAPC15, RB1CC1, TAB2, STAT1, PPP2R2A, PPP1R8, SRSF7, ATG101, FNTB, GALE, AGO2, MTA2, TAP1, GLS, IFNAR2, RNF31, ERAP1, JMJD6, CALR, EMC2, JAGN1, MAP3K7, PIGK, BECN1, SETDB1, FITM2, IPPK, GPAA1, S100PBP, USP7, NDUFA13, UBR5, CFLAR, TGFBR2, WIPI2, EMC3, IRF1, WWP2, PKN2, CHMP5, PI4KB, ZC3H3, SARNP, HLA-A, IKBKB, ATXN7L3, ERP44, PSMB9, SCAF4, PTAR1, SETD1A, BRAT1, UFC1, YAP1, TBK1, RBCK1, ATP13A1, COX6C, VDAC2, MAPK1, TFRC, F8A1, ACAD9, VPS35, ACTB, CREBBP, PDIA3, DET1, IKBKG, PSMG1, TRADD, VPS13A, VPS16, TMEM208, BOLA3, HDAC1, PIGT, PCED1B, RIC1, NXT1, TNFAIP3, TRAF2, MGAT1, EMC4, PRKCSH, PIGQ, UXS1, OTULIN, SRRT, EMC8, HSPA13, TAPBP, PTPN2, IFNGR2, ATG14, ATG9A, HEMK2, HDGFL2, IFNAR1, PDCD6IP, PCBP2, IFNGR1
